Paper: PMC9340151
Gene lists read by software from the paper's tables and supplementary files (Rummagene). Names were converted to human gene symbols, whatever the organism studied; row order is not kept.

Column: fgene-13-942864.nxml--MCC3
Caption: software. In the brown module, the hub genes identified were TLR8, HCK, NCF1, EMR3, CSF**2**  Top 25 hub genes of the brown module through dataset 1—DYSFLILRB2SLED1PREX1TAGAPLOC254896EMR3SH2D3CFOSBZFP36NFAM1PPP1R18PTPRCCD14TRIB1IL1BMNDAFMNL1RGS2LPCAT1FYBFFAR2CHSY1
Genes (25): ADGRE2, ADGRE3, ADGRG3, APBB1IP, AQP9, CD53, CSF2RB, CXCR4, FCGR1A, FFAR2, FMNL1, HCAR3, HCK, ITGAX, LILRB3, MNDA, NCF1, PLEK, RASSF2, SLA, SLC11A1, SPI1, THEMIS2, TLR8, TYROBP

Column: fgene-13-942864.nxml--DMNC4
Genes (21): ARRB2, CD14, CHST11, EVI2B, FCGR1A, FCGR3A, ITGAX, NABP1, NCF2, NFE2, NFIL3, P2RY13, PLEK, PLXNC1, SELL, SELPLG, SIRPB1, THEMIS2, TNFAIP6, TPD52L2, TREM1

Column: fgene-13-942864.nxml--MNC5; fgene-13-942864.nxml--Degree
Genes (24): ADGRE2, ADGRE3, ADGRG3, APBB1IP, BCL2A1, CSF2RB, CSF3R, DYSF, FCGR1A, FCGR2A, FCGR3A, FPR1, GLT1D1, HCK, ITGAX, LCP2, LILRB3, MNDA, NCF1, PLEK, RASSF2, SLA, TAGAP, TLR8

Column: fgene-13-942864.nxml--EPC6
Genes (24): ADGRE2, ADGRE3, BCL2A1, CSF2RB, CSF3R, DYSF, FCGR1A, FCGR2A, FCGR3A, FPR1, GLT1D1, HCK, ITGAX, LCP2, LILRB3, MNDA, NCF1, PLEK, RASSF2, SLA, TAGAP, THEMIS2, TLR8, TREM1

Column: fgene-13-942864.nxml--BottleNeck
Genes (21): ADGRE3, CD14, CHSY1, DYSF, FFAR2, FMNL1, FOSB, FYB1, IL1B, LILRB2, LPCAT1, MNDA, NFAM1, PPP1R18, PREX1, PTPRC, RGS2, SH2D3C, TAGAP, TRIB1, ZFP36
